Paper: PMC9927293
Source: Rummagene, which extracts columns of genes from supplementary tables. Genes are given as human symbols even where the study used another organism, and not in the table's order.

Column: spectrum.03943-22-s0002.xlsx-mRNA-Gene_Symbol
Genes (239): RIMKLA, PHF14, ACYP2, CAMK2N1, PRRT2, SAR1A, GAL3ST1, DNAAF2, POP1, PHTF2, KLF2, KIAA0586, SLC24A1, DIP2A, HOXD9, CREBZF, CYP1B1, SYBU, NAP1L1, OR2T4, ANKRD42, CENPE, RBCK1, DDIAS, SPAG6, THAP6, TCERG1, IFT81, DACT2, FAM131A, TRAFD1, ACBD4, RBM34, ZSCAN5A, BNIP3, NRIP1, TRIM67, DDX24, ARSI, PRLR, IL16, CENPC, GTF2A1, LILRB1, PTPN9, SOX21, RASA1, LRRC66, PITX2, TMEM237, RDX, RSPH4A, SLC2A12, PTPRJ, ASB4, MSH6, CASP8, SLC9A3, GPM6A, PRR4, ANK2, TSPYL2, MRPL36, ASB9, PCGF6, CIP2A, INHBB, ATP2A2, FOXA1, TREX2, ZNF556, HHLA2, KLHL15, PCDHB6, CYP24A1, JAK1, UBE2J1, CD38, CCDC40, ACTBL2, AHSG, NUFIP1, EML4, SLC39A7, CPNE6, SAYSD1, CYP2S1, ANGPTL4, KCNAB1, SORD, ITGA4, SIX4, SMOX, KLHL4, PSIP1, CD22, MAN2B2, NET1, GCFC2, MATN2, IL33, BCL2L11, RTL8B, TTC39C, CLIP1, AKAP5, UTP15, PCK2, PCDH1, NDRG1, UNC45B, HOXA2, NOL6, STRA6, SAXO6, STAT6, TIMM8A, TPBG, EXTL2, ADGRF3, NFIA, EREG, ANTXR1, ORC1, SSR4, TNS1, STAT3, EZH1, TTLL3, MCPH1, RNF212, TRDMT1, DMRTB1, SPARCL1, ZNF800, CTNNBL1, FILIP1, ADGRL1, POU5F1, ACRV1, QRICH1, MOK, PLAC8L1, ARL5A, LIN9, LRRC32, PAIP1, FOXM1, RPL27A, PLAU, CCDC32, ZSCAN12, PKDCC, RSPO3, HSPA6, RARRES1, ALX4, ARLN, CFAP99, ST8SIA4, MUSK, MCM10, WSB2, ATL2, ABCC1, ASTN1, MAP2K4, ARL3, RTN4RL1, CKAP2, ARPIN, PABPC4L, HNF4A, HACD4, CNTF, NTRK3, TLNRD1, CDC50A, SMARCE1, OXNAD1, FAM107B, HSPB2, LIN7A, EDEM3, PRKN, OPCML, RBBP9, HIF1A, AK4, DUS4L, TRIB3, GNG11, STIM2, EGLN3, CNKSR2, DCT, POLR3H, SLITRK6, KIF11, CD68, FLAD1, ABCD3, COXFA4L2, ABHD2, LHFPL1, UBL3, RPL23, MYOCD, AXL, CRABP2, RAB31, SPTBN1, ZFYVE28, KCNT1, MCM3, MEX3A, RO60, PRMT3, ALDH1L1, EZH2, SLC25A16, RBM12, ITPRIP, TENT5B, NPPB, ITPR1, VWA8, CDH4, WDR54, FAM9C, ENO2, TAF5L, ANKRD37, FAM13A, LRRCC1, KLHL24, PCDHA1, MITF, MYO1D
